Gene lists read by software from the paper's tables and supplementary files (Rummagene). Names were converted to human gene symbols, whatever the organism studied; row order is not kept.

Genes (1840): CTSG PINK1 NACC2 ABCA2 SERINC2 NSMCE1 RNASE1 TOM1L1 HLA-DPA1 MUL1 TRIM26 KDM5D DIRAS3 JOSD1 VPS16 GLA PEX12 SUMF1 AP1S3 CBLL2 USP9Y CASP8 SCARB1 UBE2V2 BAP1 CP ATXN3L RLIM NEURL1 CCL2 KLHL29 HSPB8 SOCS1 MPO PEDS1-UBE2V1 CCZ1B TRIM71 GABARAPL2 CTSK RACK1 RC3H2 UBFD1 COMMD9 TRIM25 RNF186 FEM1A KEAP1 SIDT2 CUL3 USP38 MINDY2 DCST1 IRF2BPL CDCA3 PSME3 OTUD5 SMURF1 GALNS LTN1 TNFRSF25 UBA5 MYO7A ECPAS CCL20 CDKN1A HECW2 LRBA HECTD2 CHMP4B RNF2 GALC ABTB1 BAG1 RFPL4AL1 ASB8 EPS15 FBXL16 DCAF10 ASB9 MANF OTUD7A WWP1 CPSF1 CD63 FBXL2 DCUN1D5 KCTD7 MAPK8 TRIM10 RAB11A MFSD1 RUBCNL GNA11 STX17 ADRM1 KLHL24 SFTPD TRIM27 TRAF2 RFPL4B RNF152 ABTB2 USP17L2 PIKFYVE TMUB1 HLA-DRB1 TMEM63A TRIM29 DEF8 KDM2B TRIM42 FAN1 VAMP4 KCNC1 USP10 KCTD15 GM2A AKT1 ATG2A HERC2 MARCHF5 CBLL1 REV1 ADA TSPAN1 ASB7 TPCN1 FAM9B RB1CC1 MARCHF4 NFXL1 SIRT2 ATP6V1B2 BTBD3 USP20 OTUD3 USP36 TNFSF10 BFAR PDZRN3 HPS4 RNF151 EPDR1 MINDY4 VCP ABRAXAS1 MYNN NFX1 PNPLA7 COMMD3-BMI1 FBXO43 YOD1 HUWE1 AREL1 KCTD6 CUL5 SLC2A13 RABGEF1 DDI2 IL4I1 ITPR1 STUB1 SNAPIN CASP1 MTOR FYCO1 TP63 DNAJC13 COMMD1 PRICKLE2 ZFP91 UBE2V1 MAP1LC3C VPS18 ZBTB49 SERPINA1 PHF3 CHIT1 HERC5 HERPUD1 RGS19 PELI3 TRIM59 WSB1 FBXO46 KMT2B KLHL10 MIB1 RNF144A LAMTOR1 PSMC6 UBLCP1 NPC1 UFD1 ATP11A UBL5 ZBTB40 GABARAPL1 PCSK9 KCTD12 VCPIP1 ELOB ATG14 PCYOX1 USP30 RNASE6 KIF15 FOXO3 SLC31A1 ANAPC2 PLA2G4E UBE2I PJA1 USP51 ATP13A2 USP32 SHPRH MID1 PSMD10 ELOC CFLAR USP7 KCNV1 DNM2 TRIM11 KLHL14 ANKRD13B RNASET2 LONRF2 CDC23 CUL2 OCA2 DRAM2 KCTD2 NOS1 MARCHF1 USP12 ZBTB11 NPRL3 ZBTB4 DCAF8 ZBTB3 RNF212 BIRC2 LPL ZC3HC1 DPP4 LDLR HSPA8 FANCL TRIM62 NSF KLHL17 USP44 KDM2A ASB16 RAB27A CAPN1 ABCC10 COMMD2 UBE2H UBE2E1 UBR3 CHD4 DCUN1D1 RFPL1 USP15 ANAPC10 USP45 HLA-DQB1 SESN2 ZBTB44 GNPTG TRIM43 FBXO22 RNF121 TRIM68 ATG10 USP5 PATZ1 UBQLN2 ANKRD27 FBXO21 ABTB3 RNF5 KDM5C PSMD3 TCAF2 TOPORS TRIM34 CTSD TMUB2 GGA1 FBXO27 ATF6 PSMC3 TXNDC5 TRIM4 TLR7 PTK6 RNF31 SLC35F6 VASN NAPSA UBE2J1 KCNS2 RHOBTB3 LNPEP FEM1C ZFTRAF1 MBTPS2 GNAI3 RAB40C HDAC6 ATG2B POLK RUFY1 SOCS4 FSD1L PPP1R11 IFI30 HEXB P2RX4 ANAPC7 HSPA5 KLHL33 RHBDD1 EIF5A KLHL4 FBXO5 KCTD1 USP48 UBOX5 E4F1 GBA1 FBXO16 KLHL18 PSAPL1 KBTBD11 PRDX6 TCAF1 UBA52 DCUN1D4 MINDY3 CTSC ATP6V0A1 EDEM1 RNF10 IVNS1ABP ATG4C DNASE2B SLC48A1 AP4M1 ASB11 ATG16L2 RAB5A TRIM45 ZBTB12 PSMD1 DCAF13 ZBTB38 CUL9 ADA2 DAPK2 CD46 NPPA CAMK2D ARL8B UBL3 ACP5 FBXL5 FBXO6 CHFR LRSAM1 KCNC2 RFPL3 KLHL30 NEURL1B P2RY2 RNF113B PRICKLE3 CAMK2G PSMC3IP FBH1 HRC ITCH SLC11A2 ATP6AP1 USP28 MARCHF3 APOL1 ATG4B FBXL12 RAC3 TRIM61 RPS27A PHF20 ZBTB10 SPHK1 LGALS3BP KBTBD3 CCNF RAD18 DTX2 BAG3 PHF2 GGA2 PAAF1 ATP6V0A2 ENC1 DRAM1 KCNA7 FEM1B KCNS3 TRIM64C OBI1 ANKUB1 CNOT4 NSMCE3 ARSG PAX2 ZNRF2 MCOLN3 KCNG3 USP47 VPS41 WIPI1 LNX1 PSMB2 PHF10 ATP6V0D1 UNC13D MARK2 RSF1 GABARAP GRID1 PSEN1 CUBN UBE2W KDM7A TAB2 SH3RF3 BTBD7 STS NAGA RC3H1 ITGA6 TRIM32 SORT1 KCNB2 SPHK2 RB1 MARCHF10 PSMB7 COMMD4 PRKCD MYC SNX16 ZFAND6 INTS12 SLC66A1 DNASE1 FTH1 UBXN2A NEU4 AP1G1 FLOT1 BCL10 BNIP3L ATP6V0C PIP4P2 LAMTOR2 ATG12 UBE3B FBXW7 PSMC1 MCOLN2 IFNG LAMP2 MIB2 WDR59 SAMTOR COPS5 MAEA NUAK1 FUCA1 ZBTB9 VPS8 PCGF6 USP35 CTSO KLHL2 CALHM5 DCLK2 TRIM33 RSPRY1 RNF212B FBXO15 ATP6V1E1 TRAF7 C2 USP53 GC CXCR2 MYH1 ATP6V1D PHF5A MAPK3 TRIM14 ANAPC4 TRIP10 USP40 FBXO40 BTBD16 AP3B1 RFFL ATF4 UBR5 MNAT1 MFSD8 KPTN BAX AP1B1 PSMC2 VPS35 FBXO48 ASB13 RILP WDR45 DCAF17 RNF111 ENPP1 STK33 PI4K2A UHRF2 HLA-DQB2 CANX GNB4 CYB561A3 FAF2 GGH HLA-DRA GLMP SH3KBP1 CPVL RNF183 ZBTB21 HLA-DQA1 TRIM39 RNF39 LIPA FBXL15 EEF2 HGSNAT ASB15 AHNAK SLC2A8 SH3GL2 KLHL40 RAB40B AP4B1 FBXO10 GNAQ CHD5 ERO1A DTX4 PLAA KDM1B USP17L20 CREG1 PLBD1 SMPD1 RNF166 ZBTB25 FBXL6 KCNA5 GRID2 MEX3A BRAP TTC3 ERBB2 KCTD19 PSAP STAMBP PCGF3 HR RNF135 KMT2C CASP3 SLC26A11 KLHL11 HLA-DMA STARD3 ATG101 UBXN7 BTBD10 PHF14 CAMK2A CLTA CAND2 ZNF547 MTF2 ZBTB7B TRIM48 FBXO36 ATG16L1 WIPI2 FGFR3 AP1S1 UBE2U RNF138 ECE1 RNF126 BAHD1 TRAIP ZFYVE19 RAB24 MARCHF2 ATP6V0D2 RDH14 CLTC TPR PRF1 CUL4A M6PR RAMP2 TBK1 EEA1 TOM1 FKBP1C CXXC1 HLA-DMB RHEB NPC2 KCNA10 ZFPL1 MEX3C MGRN1 CRBN ARSB UBAC2 PTEN MARK3 ZRANB1 RNF43 CDKN2A TESK2 SMPD4 BTBD1 USP17L19 PSMG3 MON1B VPS39 ZBTB24 DCAF1 SOCS6 LAMP1 PAN2 SIK2 NDFIP2 FBXO39 IL24 ASAH1 KLHL12 TRIM55 KCTD18 MEFV MLLT10 PSMD12 CYLD USP17L17 PIAS4 HECW1 ARMC5 PRPF8 NLRC5 RNF122 UBXN2B HERC1 FAS TRIM72 CDC34 FNIP1 RCBTB2 HYAL2 CTSL MTMR8 KLHL42 PIP4P1 ARMC8 MINDY1 PHLDB2 MYCBP2 RNF207 ISL1 DAPK1 HLA-DOA KCNC3 TMEM127 CTSE LAMP3 BLTP3A USP14 RBBP6 ENTPD4 RANBP2 USP43 PIK3C3 CDKN1B SQSTM1 CAMK1 SIAH1 ATP6V1C1 PEBP4 TP73 SLC37A3 PPP1R15A KLHL25 LAPTM5 ZBTB32 KLHL6 UNC93B1 UBQLN1 ZSWIM2 PSMA4 USP6 KLHL28 RNF157 HACE1 MARCHF6 COMMD8 SPSB4 WDR24 RNF19A CAPN2 UNKL PEX2 NCKAP1 COMMD5 ECT2L ASB1 AKTIP VMA21 KCNG1 SGK2 PSMG4 PHF7 VAMP3 EIF4EBP1 VAMP8 ZFAND3 UBR4 PSMB5 TPP1 NUAK2 ASB2 LONRF1 ATP6V0B VPS36 ZNF598 STAM CLN5 CTRB1 FBXL4 PSMD6 PSMA2 ULK3 USP4 FBXO11 TRIM3 DDIT3 STX8 SGK3 CAMK1D ZMYND11 CHMP2B FGB USP24 ACP3 ZBTB37 GNAI1 HIC1 TRIM74 DCAF11 LTF NAGPA FBXO47 ZBTB6 CD1B DTL RNF133 ATRX NFKB1 USP13 GPR143 FBXL19 RNF20 NAGLU SPOP GLB1 TMEM129 NEURL2 MAPK1 NLRC4 FBXO9 MSL2 NSMCE2 GNS BIRC6 NUP62 MARK1 VGLL2 TRIM35 NDUFC2-KCTD14 TRIM52 FBXO42 ZBTB46 ASB10 DDB1 UBE2J2 ZBTB26 KLHL27 TRIM56 OIT3 DTX1 PRSS16 ZMIZ1 NFE2L2 ZBTB17 FUCA2 HEXA TRIM40 KBTBD4 CALCRL HDAC1 NEDD4L KLHL1 RNF25 KLHL41 USP17L29 FBXO24 RNF182 PEX10 MMP13 ULK2 UBE2D2 HERPUD2 FBXO32 FBXW12 COMMD3 ANAPC5 RUBCN FBXW8 KLHL32 PF4 KCND2 DNAJB1 JADE3 SUPT20H BTBD2 AIRE LNX2 OTUB2 PDC ST13 PEA15 FBXL8 ATG4D UBTD1 GMCL1 SKP1 PML FBXW2 MDM4 G2E3 OTUB1 DCAF16 UBTD2 PLBD2 TRAF4 UBE2R2 SLC30A2 UBE2C SMPDL3A PSMC5 OSTM1 DAGLB LRRC41 RHOBTB2 CAPN10 CBLC HLA-DRB5 PARP1 UBA1 PRPF19 USP2 TRIM17 TRIM58 SMCR8 ZBTB22 ASB6 NOSIP RNF185 ZMIZ2 PSMD2 AP3M2 KCTD3 GJA1 USP46 ASB5 IGF2R PSME2 TRIM28 PRTN3 VMP1 RNF169 MAP2K7 UBE3D CPQ USP9X PRKAB1 HPS1 FBXL18 UBR1 ITGB1 MTMR14 UCHL3 NSD1 RNF19B KCTD13 CCNB1IP1 KLHL22 GAN WWP2 RNF168 LAMTOR5 NDUFA3 STK11IP GTF2H2 KCNV2 ARIH2 KCNA1 RPS6KB1 ZBTB8A IDUA EIF4G1 TRIM51 RNF11 TNFAIP1 PHF20L1 SLC15A4 KBTBD8 PCGF1 RNASE2 VPS4B CCZ1 RNF213 MAP3K1 ZNRF3 RAD23B USP33 KLHL21 RNF7 CHMP3 ARSA RNF38 TRIM37 KCTD11 IDS RRAGC RAD23A DZIP3 SENP2 MYL11 NOAZFP UEVLD AZU1 ITM2C ALDOB KCTD20 UBE2L3 GAPDH SHARPIN FBXO17 CTSZ KCNE1 KCTD16 RNF216 RNF222 ATIC HLA-DPB1 JADE2 BORCS6 ZBTB47 WRNIP1 PHF19 TRIM49C CTSA PDZRN4 AP3M1 ATP6V1B1 THBS1 RAPSN TRPC4AP MFSD12 PRKAR1A MAN2B2 SZT2 KLHL34 TMEM106B SOCS3 WDR45B UBE4A PJA2 NDFIP1 OTUD6B CAT PGAP6 FBXO25 TP53 CD74 UBE2E2 TRIML2 KCTD10 RFPL4A TRIM54 TFEB RAF1 KCTD4 UBA6 RNF187 KCNS1 GOT1 TRIM16 BIRC7 RNF24 TRIM23 RAB9B SAE1 SCAF11 PSMB11 ZFAND5 RELA CRHBP TRIP12 UBE2QL1 TSPAN8 UBE2D4 ASB18 SPG11 POLH JOSD2 BIRC3 TRIM22 ZBTB33 RAB9A RNF114 TRIM69 SH3RF1 TRIM77 UCHL1 FBXO8 CAPNS1 RNF32 PLK4 GPR155 FBXL14 TAX1BP1 UIMC1 PPT2 RNF26 PIAS3 KLHL36 CBX4 RAB33B BTD UBA7 USP17L15 TRIM41 RHOBTB1 PLA2G15 CCKAR GPLD1 VEGFA USP1 ITFG2 P4HB BCL6B TMEM74 TRIM49 UBE2S CST7 ABCA3 ZNF592 CTSH PLK3 FBXO28 TRIM15 NAAA UBL4A STAM2 MYLIP CALCOCO1 PIAS2 AP3D1 USP25 KLHL38 BTBD17 FADD RAC1 RNF112 NCCRP1 NEU1 ATG3 UBE2Q1 SPRTN RNF208 VHL LGR6 ZBTB18 STK11 TM9SF1 CTSV UBE3A DDI1 CCIN RAB7A POMP ABCB9 PIAS1 TCIRG1 BRCA1 IKBKB ILRUN CTSF MAN2B1 KIF2A TRIM8 BAZ1A MEX3D HLA-DQA2 PHF21B SRGN ANKIB1 UBE2K RAB14 PSMD4 GPC3 FBXO31 CCR2 CDC27 NSFL1C PNCK KCNF1 CBL PELI1 GZF1 PRICKLE1 MAP1LC3B USP42 USP8 CD68 LAPTM4B MLST8 PELI2 TRIM31 KLHL8 BCL2L1 USP19 TRIM24 TRIM13 DNAJC5 PLB1 WDTC1 IRF2BP1 EEF2K BARD1 RNF139 NAPG DEPDC5 USP50 KLHL35 RNF141 RING1 USP17L11 UBAP2 UBE2Q2 RNF4 RNF34 RNF167 NEURL4 ACP2 KCNB1 SGK1 AP5Z1 SNRK XIAP TRIM5 SF3B3 ANAPC15 CDC20 DOC2A SLC15A3 TRIM73 RMND5B LAMTOR4 FBXW4 WDSUB1 CACUL1 MYO18A SIAH2 SPOPL SPSB3 DLC1 ANK3 PLOD1 CDC16 BTRC UBE2N DNASE2 RNF145 STX7 TRIML1 ASB14 FAM20C FAU PDGFRB ANPEP PSMG2 MARCHF7 KLHL20 KLHL5 GNB2 MARCHF8 LMBRD1 RAB2A TYR ZBTB16 ZNF185 FBXO38 OTULINL KCTD14 TMEM192 FOXO1 NAE1 CLTCL1 ATP6V1G1 ABCA5 PTGDS ANKRD13A PRCP TRIM7 SKP2 TRIM63 TRIM49B ASS1 FASLG PEDS1 CLCN6 UBE2L6 OPTN MKRN2 MCOLN1 SOCS5 UBXN11 CGRRF1 SLC49A4 PRKAA1 PLA2G4F MED8 SIRT1 SNAP23 WDR48 BCL2 CUL1 PHF8 GPR137 ATG7 UBR7 ZBTB7A HERC6 RNFT1 ARNT RNF150 CD1E SPPL2A WDR41 EIF2S1 TRAF6 LRR1 LRP2 RNF41 ATP5F1B ZBTB39 ZBTB45 MPND RNF128 PLEKHF1 RRAGA BTBD9 RNF214 USP3 PDIA3 FBXW11 KICS2 GRN HGS KIF5B CAMK1G ITGB4 AP4E1 RBCK1 SMURF2 RNF113A SLC15A1 PSMD11 COMMD6 EIF3F WSB2 VAMP7 USP31 GDAP2 RNF14 VPS28 STARD3NL SLC29A3 PRKN CISH DPF2 WDR11 BAZ2B TSC2 LGMN PSMD14 ANXA11 NBR1 C10orf90 SULT1C2 CX3CL1 BACH1 RNF8 PRKAA2 ATP6V1H IBTK PSMB6 UBE2T USP22 FBXO4 TNIP1 BLOC1S1 BCL6 UBA2 BRSK1 HSP90AB1 LPXN GUSB UVRAG MEX3B PIK3R4 PHF6 NEMF MMD RNF175 ZFYVE26 ZBTB48 DCAF15 FBXO44 KBTBD12 FZR1 ANAPC13 UFL1 PSMC4 UBA3 TMEM97 HECTD3 RPS6KB2 RAG1 LZTR1 STK36 ZBTB43 CHID1 GTF2H2C FBXW5 FLOT2 ARSD NAMPT CTSS USPL1 OTUD4 ZNRF4 FBXO41 ANKFY1 CTSW AKT2 RCHY1 PSMB9 SLC36A1 FKBP1A ATG9A USP17L13 MEAK7 RNF13 SPNS1 ZBTB35 KBTBD2 FBXO7 NAF1 PHF1 PEX3 CUL7 AP1S2 DTX3 TRIM64B KLHL7 LAPTM4A PLD3 RMC1 IFITM3 KCNA3 NRG2 ERCC8 KCMF1 VMA22 MDM2 RAB1A GIMAP5 TNIP3 RNF40 STXBP2 FBXL3 FBXW9 GNPTAB FBXW10 CLCN7 RNF17 CD1D TRIM21 TNFAIP3 CUL4B FOS UBE2D1 BRCC3 LMO7 MINDY4B ENPEP AMBRA1 MARCHF11 TIAL1 SGSH FBXO45 SCEL FBXL13 RBX1 MYSM1 HLTF LHCGR FBXL7 MARCHF9 RNF44 RNF220 NCSTN BACH2 NHLRC1 ROCK1 UBE2A PPT1 DCAF6 THOC5 MAPK9 FNBP1 UBE2F HERC3 AP4S1 STX3 PARP11 PSMG1 KCTD21 MANBA KBTBD7 RNF149 OTULIN VPS33A PHRF1 CALCOCO2 RMND5A DNAJC6 BMI1 NAPA CRY1 POLI UBE2Z AP3S1 CAND1 NEDD4 EIF3H FBXO2 UBE2O WDFY3 COA7 ZBTB42 RNF180 BRPF3 PSMA3 UBAP1 USP17L10 MAP1LC3A PSMB10 ARK2C PHF11 TMBIM1 KCNA4 TLR3 SPACA3 EIF2AK3 SLC44A2 RNF123 MKRN3 ATP6V1F CTNS USP39 NSD3 RTEL1 KCNG4 UBAC1 TRIM47 TRIM6 ZFAND4 TRIM46 ATP6V1A SFTPB ALG13 COMMD10 TPCN2 USP11 ATG9B BORCS7 ABRAXAS2 ATG13 OTUD1 ZBTB7C FBXO34 PLD1 SIK1 NACC1 AGA PHF12 BAG6 TRAF3 KRTAP5-9 MLC1 PHF13 KDM5B KCTD9 RRAGD USP49 UBXN1 KBTBD13 CDC26 UCK2 RNF181 ARIH1 CBLB USP26 RNF146 RNFT2 BECN1 MIOS ITGA3 TRIM67 CLCN5 LITAF SRC MKRN1 AKT3 CD300C KLHL26 EVA1A DCAF4 DPF3 AP1M2 SLX4 DCLK1 HPSE DTX3L VPS33B PHF23 CLU SAR1A RFWD3 ZBTB5 RAMP3 KLHL9 COPS6 KLHL15 JADE1 AQP2 PSMA8 PSMB8 GGA3 CLTB FBXO33 BRSK2 CAMK2B KLHL31 SLC17A5 PSMB4 PSMA7 CASP4 ATG5 PSMF1 TLR9 USP17L18 PSEN2 AP1G2 UBE2B RNF170 USP37 BIRC5 KCND1 AUP1 ATP6V1C2 PSMD5 ATG4A SEM1 GOPC BAZ1B AP1M1 TRIM60 PSMA6 TRIM36 HECTD1 TRAF5 RNF6 TNIP2 UBE2E3 BNIP3 DPP7 RNF217 MID2 PSMD13 ASB4 HARBI1 RNF125 DCUN1D3 LRP1 ARRB1 PPIL2 SH3GLB1 KLHL13 FBXL20 NRG3 TMEM9 TRIM2 DCUN1D2 ARF1 ARL8A PSME1 FLCN AP3B2 DDB2 RAB5C KMT2D EGF SCPEP1 DCAF12 GNB1 BORCS5 TRIM65 UBR2 SHKBP1 HYAL1 ERN1 ATXN3 USP17L21 TSG101 CAMKK2 BID RNF224 CUEDC2 ADAM8 DCAF5 SIAE SYT7 TMEM92 MAPK8IP1 SARS2 PSMD9 ATP11C FBXL22 STAMBPL1 RNF130 DCAF7 KCTD17 ZFYVE1 TRIM9 ANAPC1 KAT6A RNF103 KCNE2 AP3S2 HECTD4 KCNC4 PSMB1 BABAM2 CTSB UCHL5 NPRL2 RRAGB KCNA2 UFC1 TULP4 PEX14 ZNF451 BTBD6 SLC12A4 LAMTOR3 ZBTB1 SLC38A9 KIAA1586 CST3 KCND3 ELOA EIF2AK2 LONRF3 ZBTB2 COP1 USP54 UBE2G2 COL6A1 PCGF5 GNAI2 PHF21A PSMA5 USP34 SH3RF2 PSME4 AMFR RAB40AL ZBTB34 TRIM50 KBTBD6 TRAF3IP2 TSC1 USP21 ZBED1 SPSB2 CD164 FAF1 BNIP1 TRIM38 ASB17 MUC6 FBXO3 UBE2D3 HLA-DOB GPR137B BTBD18 BTBD8 OTUD6A USP18 HAUS7 IRGM NKX2-3 VPS11 RPTOR ASB12 BIN1 BAK1 NPLOC4 UBE2M ADRB2 UBE4B TRIM6-TRIM34 RNF144B UBE3C SYTL4 SYVN1 TUSC1 ZBTB41 HYAL3 COMMD7 HERC4 ATP6V0A4 KLHL3 ANAPC11 DNAJB9 ULK1 PRKCQ PELP1 KCTD8 RAB40A EGFR KCNG2 SPSB1 FBXL17 CTBS CXCR4 USP29 TAB3 HIF1A RNF148 ANAPC16 KCNA6 RNF215 NRG1 RFPL2 UNK ELANE MARK4 SYTL3 TRIM39-RPP21 SOCS2 SLC39A4 UBE2G1 PSMD8 TP53INP2 TFE3 DPF1 FNIP2 PSMD7 LMTK3 KCTD5 RNF223 ZNRF1 HIC2 SLC11A1 ZBTB20 HCK GAA TMEM175 RCBTB1 ZUP1 PON2 USP16 KCNRG BRPF1 SCARB2 NSD2 FKBP1B FBXO30
Column: media-3.xlsx-RNF5-UBE2D3-KO-X_GeneID

Genes (1849): TMUB2 SLC15A3 PEA15 WRNIP1 TRIM52 PELI3 PRSS16 RNF41 KCNG1 FBXL6 ATG4A KLHL9 KLHL11 EPDR1 SNAP23 AP3B2 RAB40AL PTEN WDTC1 CAND2 STX8 KCNS1 HLA-DOB OTUD6A BORCS5 M6PR CDC23 PSMB5 SMPD1 MYSM1 KLHL40 CANX UBL5 KCNE1 ATG5 NPRL3 BLOC1S1 ARL8A SPSB3 UBOX5 TRIM8 KCTD6 CDC20 SERINC2 ELANE NPC1 BRPF1 RC3H1 SIDT2 SPSB2 KCNV2 HGSNAT TRIM74 FBXO16 ATG2A DCUN1D3 PDC PSMB11 WDR59 BIRC5 CASP8 MYO18A NSD1 BCL2 IFITM3 KCNG2 YOD1 IRGM OTUB2 UBE2K NOAZFP PRKAR1A RAB1A CCZ1 RTEL1 PRDX6 TRIM29 AQP2 KAT6A RNF169 USP1 AP1M2 RNF183 NUAK2 OTUD5 RNF114 KLHL32 AP1M1 RNFT2 USP21 MARK3 SCPEP1 RNF213 VAMP4 SULT1C2 CBLB CDC27 SOCS4 ATG12 ZBTB32 TMEM192 PLB1 ATXN3L SMPDL3A ATG9A CD46 UBL3 CCNB1IP1 CLTA ZBTB3 TRIM56 LITAF PLA2G4E FKBP1B CHMP3 WDR48 ABCA5 ASB2 KDM5C NOSIP PSMC4 UBE2R2 USP17L21 FBXO6 MCOLN2 UFL1 KCND2 FBXO33 RNF139 UBA5 CAMK2B CCKAR COMMD1 PLBD1 UBTD1 KLHL7 FBXO27 GZF1 SIK2 IKBKB OBI1 SGK2 MTMR14 RNF126 SLC37A3 FBXO31 AP3S2 UBA6 PHF20 RNF170 KLHL12 TRIM54 RGS19 RNF125 TRIM23 TRIM39-RPP21 CLTB UBE2L3 BABAM2 ENPEP ACP2 TRIM42 TPR MAEA ANK3 ATP6V1C2 TRIM34 ADAM8 WIPI2 HIC1 ANXA11 PRICKLE4 ATG7 UBE4B TMEM97 ABCA3 TMEM74 DCAF6 SLC11A2 OTUD7B CLN5 RAB5A SRGN USP18 STK36 ATP5F1B PSAP JOSD1 PSME1 UBE2D3 COMMD3-BMI1 KBTBD6 DCAF15 NRG1 CLCN6 KLHL26 LPXN DCST1 UBE2E3 NAGA MEX3B TRIM26 SCARB2 MKRN3 USP19 RLIM ATP6V0D1 MAPK8 NRG3 USP22 MARCHF10 UBE2G2 ZNF185 CAPN1 E4F1 GLA GGA1 TMBIM1 PSMB7 HYAL3 RNF144B ITM2C USP9Y ZC3HC1 CPVL TNIP1 CAMK2D BCL6 TAB2 GOT1 BECN1 DPF1 CNOT4 KBTBD2 PPP1R15A TPCN2 RACK1 USP51 FBXO17 TRIML2 CTSA KLHL3 UBAC2 RNF24 DAPK1 TRIM41 ZNF598 FBXL2 RNF44 UBR1 STARD3 GTF2H2C UBE2Z TRIM43 CCNF CHMP2B SKP2 TNIP3 ZBTB9 UBE2S SF3B3 SH3KBP1 NAMPT MKRN2 FBXO24 GGA3 SCAF11 USP17L2 PSMA2 SLC26A11 RAC1 DDIT3 MEFV MARCHF7 TRIM25 KCNB2 USP17L18 RNF135 EEF2K MUL1 OTULINL CDKN1B ZBTB24 PSMB2 AP3B1 LRP2 BAX TRIM69 MAP3K1 KCNA4 KLHL41 DTL TRIM49C ITFG2 IFI30 TRIM10 BID FKBP1A PHF13 BTRC RCHY1 VPS33B SMPD4 USP14 ARSA VPS36 GUSB SNRK RNF26 UBE3A BNIP3 PCSK9 BAG3 ASB14 CD68 MMD HGS EPS15 TRIM13 RNF103 KLHL25 LGALS3BP VMA21 PSMC5 BRSK2 RAB24 SPG11 PLA2G4F SYVN1 PSMD5 NAPA SOCS6 ISL1 ATP6V1B1 PIK3C3 EVA1A UNK TRIM24 PHF8 ANAPC1 ARMC5 ZBTB46 TRAF4 PHF1 AKTIP UBE2QL1 RRAGA KLHL30 MARCHF11 NBR1 TCAF1 MARCHF1 TRIM72 FBXO9 ANAPC5 RNF123 KIF5B ITCH SOCS7 MYLIP MPO TRAF6 LNX2 SLC66A1 RFPL4AL1 USP27X PLAA TSPAN1 KLHL1 HLA-DQA1 BTBD7 RNF141 USP28 USP8 PSMB6 GNB1 DDB2 KCTD21 ABCC10 AP1G1 KLHL29 KLHL5 BCL10 TRIM63 ANKRD13B KLHL20 ULK3 MYH1 POLH RING1 ATF6 KDM5D UBE2NL TRIM7 RAF1 RNF222 BTBD9 PCYOX1 FBH1 ATP11A CLTC PHF21A IDUA DCUN1D1 ULK2 LTN1 VPS8 MCOLN3 ITGB4 CTSF PSMD3 AKT1 PTK6 RSPRY1 LRBA BTBD18 FBXO36 NPC2 OPTN MEX3A PSME2 RNF38 NEURL1B RELA KLHL15 HSPA5 SLC15A1 ARIH2 KLHL34 PELP1 PEX10 KCNA2 P2RY2 HDAC6 TSPAN8 VMA22 XIAP FBXO28 PLD1 TRIM50 ZBTB16 CTSO KIF15 RCBTB2 SLC12A4 CD1D MINDY1 CASP1 BAK1 FBXL15 P2RX4 TRIP12 RNF34 ROCK1 RPS6KB1 PSMA1 BTBD3 GNAI2 UBTD2 BTBD16 UBXN2A PSMD7 P4HB POMP DCAF12 CHMP4B PJA2 LAMTOR2 OTUB1 RPS6KB2 ITPR1 CUL9 RSF1 NPLOC4 TP73 DCAF11 JADE1 NDFIP2 ZSWIM2 RNF152 SNX16 USP17L23 RNF5 RUBCN ZNF451 ZNRF3 GALC ATG13 SIRT1 SMURF2 KLHL4 KCNG4 SCEL USP12 ITGA3 FBXW8 PRCP UBE2U HERPUD1 FLCN KCNC1 GRID1 SOCS5 KMT2B PRPF19 KCTD2 UBE2Q2 PLOD1 ZBTB1 ANKFY1 RAD18 MMP13 EIF3H CACUL1 HLA-DRA SPSB1 SERPINA1 JADE2 ASB8 GNB2 TMEM129 MARCHF6 TRIM64C CXXC1 BAG6 SGK1 PSMD1 UBXN2B RFPL4A TRIM38 RAB11A ERCC8 DCUN1D4 MYCBP2 NEU1 ACP3 ALDOB UBA7 TM9SF1 SFTPD SLC15A4 CRHBP ULK1 KCTD17 MUC6 ASAH1 ASB4 BIRC3 PPIL2 FAS CTSW IRF2BP1 RNF212 RNF2 STX17 SH3GL2 WDFY3 AIRE LDLR MGRN1 CTSV ARF1 COPS5 G2E3 ANAPC2 BTBD2 GIMAP5 TXNDC5 AP1S3 RNF144A SPOPL USP29 NUP62 BRSK1 SRC ASB11 ATF4 PHF2 FBXL5 RDH14 FBXL7 TOM1 VAMP3 TTC3 PAN2 MTOR MARCHF9 RNF207 UHRF2 ABTB1 KCNRG ENTPD4 PCGF6 GABARAPL1 RNF4 CCZ1B CAMKK2 PEX14 SKP1 UCHL5 ZBTB7C UCHL1 UFC1 UBE2E2 ERN1 CTSD TRIM28 ADA BAZ1B STS GGA2 C2 HUWE1 RNF217 BTBD6 RNASET2 TMEM106B USP46 MANBA ADRM1 DCAF1 PSMB1 STX3 PSMA7 USP47 COPS6 RNF43 CUL4A STX7 PIP4P1 ECE1 PRKAA1 RNF113A KCNC4 TRIM73 RNASE6 IL4I1 TLR9 CAMK1D GAPDH MARCHF8 DLC1 RNF113B USP42 RHBDD1 NEDD4L PLEKHF1 DCAF10 DDI2 CTSE ZBTB45 UBE3B CBLL1 CBX4 ASB7 OIT3 SIRT2 UBE2J2 ARL8B ASB18 STAM BAZ2B ARSD UBE4A TRIM45 RNF151 TRIP10 RRAGC TMEM63A DDB1 WIPI1 PEBP4 SYTL4 MLC1 RNF224 ZBTB20 AP4M1 CISH HDAC1 FBXO38 RNF115 CAMK2A FBXO21 ATG2B BACH1 EDEM1 RNF150 RFPL4B CHID1 CUL5 TAB3 FTH1 ANAPC7 USP17L10 DPP4 DNAJC13 ZBTB33 VPS39 ZBTB44 PLBD2 LRR1 PSMG2 ZMYND11 ANKRD13A ADRB2 SLC29A3 RAMP3 TLR3 EIF2S1 POLI THOC5 HAUS7 PML ZBTB12 ZBED1 DCAF4 TRIM27 SOCS3 CTBS RNF215 COMMD7 FAF1 RNF180 RNF25 NHLRC1 KCTD13 USP35 ZBTB39 NLRC5 KCTD1 ZFPL1 RUFY1 PIAS3 CBLL2 ZRANB1 CD1E SLC2A8 USP15 SESN2 FBXO41 BNIP1 DNASE2 GNAQ CD164 FANCL MON1B SLC49A4 USP17L29 USP43 UBR5 CGRRF1 DCAF8 ZFAND6 NAGLU KLHL21 UBXN1 CRBN SORT1 PAX2 UBE3C LAMTOR4 TRIM60 TRAF3 BACH2 FBXL22 MFSD8 UBE2J1 TRIM21 PHF20L1 KDM7A LHCGR PHF3 ZBTB26 DNASE2B RFPL2 ATG3 ATG10 PSMG4 PRKN ANAPC16 VPS35 MARCHF4 BTBD8 POLK RNF7 AZU1 HIF1A PSMB9 SOCS2 PSMA3 RHEB ABTB2 DTX2 KLHL42 TRIM31 LONRF3 DCUN1D2 PSMF1 CCL18 AP4S1 ZBTB47 UBAP1 STARD3NL WDR45B RAB5C PRF1 IKBKE UBA52 BMI1 CDCA3 MID2 TRAF7 KCTD3 RNF145 UBAP2 RAB14 TLR7 MIOS BRCC3 ITGA6 CAMK1G CAPN2 KCNA5 FBXO5 ARK2C BCL2L1 SLC11A1 DCLK2 TRAIP CYLD FNIP2 BRPF3 RNF14 USP9X FBXW12 HIC2 MAP1LC3B SPHK2 LAMTOR3 CPSF1 VPS11 CLU ASB13 TRIM17 TRIM37 UBE2V1 FBXO47 EIF2AK3 HECW2 KLHL23 RABGEF1 KRTAP5-9 CCL20 ZBTB7A FBXO2 VASN NCKAP1 UBQLN2 HPS4 MLST8 UBAC1 DRAM1 HERC4 HECTD1 STUB1 NAGPA SHPRH TRIM5 RHOBTB1 HPS1 MTMR8 DDI1 BIN1 UBE2H UBQLN1 ABTB3 ZFTRAF1 MFSD1 TRIM33 HSPB8 KLHL18 RNF20 UBE2D2 RAG1 MFSD12 MBTPS2 HACE1 CUL2 USP31 MPND KCTD12 USP49 PHF6 CDC26 CD74 HLA-DMB ATG4B PIAS1 LRRC41 HECTD3 GDAP2 GNB4 KDM2B TSC1 GM2A FAN1 BRAP PSMD12 USP34 SPHK1 PIK3R4 RNF19A FGB AP4B1 FUCA2 RBCK1 ARSG RNASE2 GOPC DTX1 FOS PGAP6 TRIM49B UBE2V2 ATP6V1H FBXO42 FBXO43 KCTD5 RNF186 PCGF5 RNF11 TAX1BP1 COMMD10 GC FOXO1 WSB1 IDS USP4 FUCA1 RNF146 LNPEP GNAI1 SLC17A5 ATP6V1E1 NEMF ATP6V0A2 HCK CREG1 APOL1 AP3D1 CDKN1A INTS12 RMND5B ZBTB22 CUL4B TNFAIP3 FZR1 MIB1 KCNA3 PSEN2 MAN2B2 SLC31A1 FBXO45 COMMD9 UCHL3 CAMK2G MLLT10 UVRAG GMCL1 USP37 BNIP3L EGFR LRSAM1 SGK3 RNF216 ZNF547 CDC16 FASLG LAMP1 KCNA1 UBE2G1 KLHL10 FBXO3 PHLDB2 PRKAB1 UBE2D1 MKRN1 ABCA2 HSP90AB1 PLD3 TRIM2 VPS18 DNM2 DAGLB VEGFA FNBP1 SMCR8 KCNS2 CRY1 RB1CC1 CCL2 KCTD11 ASB17 LMO7 COMMD3 ZNRF4 NAE1 NDFIP1 ATG14 ECT2L USP5 TUSC1 FBXL17 WDR41 USP17L15 NEURL4 TRIM59 ZBTB40 RFPL3 LAMP2 SYTL3 CP MAPK3 FAM20C OTUD6B TRIM15 RRAGD PSMD2 CCIN PHF10 LONRF1 CAND1 MARK2 UBLCP1 RAB40C ZBTB18 HYAL1 NAPSA DRAM2 RC3H2 RAB9B MARCHF2 CUEDC2 EIF5A TPCN1 CLCN5 RHOBTB2 AKT2 FEM1B KCTD9 GAA EGF HLA-DOA USP32 SLC2A13 PLK4 IRF2BPL FGFR3 DPP7 SHKBP1 SCARB1 FBXO4 PRKAA2 FBXO15 TMEM175 USP36 CUL3 TMUB1 SPACA3 NPPA PINK1 VAMP8 COMMD4 PDZRN4 KLHL27 RNF175 ATP6V1A PRTN3 ZBTB35 FKBP1C COP1 FOXO3 ATXN3 NSMCE1 RNF138 MAN2B1 PSMB3 FBXO25 UBA3 ZUP1 KDM5B CALHM5 RNF220 UNC13D UCK2 NSD3 PSMA5 ASB1 NSMCE2 USP54 PRICKLE2 FBXO11 OTUD7A USP38 RNF157 ZBTB6 TRIM51 MDM4 CCR2 FEM1C PI4K2A RPS27A NUAK1 TCAF2 RAB40A HERC2 LGR6 FBXL20 SLC38A9 EIF3F TRIM9 RNF112 NSFL1C PRKCQ JOSD2 UNKL PHF5A PHF11 HLTF ATP6V1C1 FBXW10 CST7 FBXL14 IGF2R AUP1 ZBTB2 VPS16 MINDY3 OSTM1 MARK4 ANAPC15 SFTPB IKBKG RNF130 RNF214 PSMD11 RNF17 DZIP3 RNF13 TRIM61 TNIP2 MYC TRIM68 ASB9 LNX1 HR HARBI1 RNF19B RNF39 UBE2Q1 HSPA8 SUPT20H DTX4 USP16 DAPK2 ATP6V0A4 ANPEP NSF ARIH1 UIMC1 KMT2D MNAT1 KLHL22 KCNC2 KCNS3 HERC1 FBXL13 PSMD9 VCPIP1 DEF8 MAP1LC3B2 PDGFRB USP48 CDC34 UBE2A KCNE2 STK11 USP13 ZBTB25 ZBTB21 MEX3D MEAK7 USP24 RFFL ATP6V1D FLOT1 CYB561A3 USP17L19 DTX3L MYL11 ANAPC4 KCNF1 UBXN7 AMFR AMBRA1 ASB5 UBE2D4 HERC5 RAB27A RBX1 TYR UBE3D MAP1LC3A ATG4C SYT7 RAB2A TSG101 FBXO34 NCCRP1 LAPTM4A HLA-DRB1 UBA2 ITGB1 ZFAND4 CTRB1 ST13 PCGF3 TOM1L1 ZBTB49 PLK3 PSMA8 FBXL8 PSMA6 NCSTN TRIM71 TULP4 GLB1 RFWD3 ATP6V1B2 CTNS ATG9B SARS2 DCAF17 RNF208 CTSZ GPR75-ASB3 KEAP1 TRIM47 GNS PSMD14 PEDS1-UBE2V1 AP3M1 UBL4A ATP13A2 UBE2W ZNRF2 EEA1 OTUD1 CALCRL PIAS4 TRIM55 ASB12 FBXW7 ZBTB10 PSMD4 TRAF3IP2 ZBTB4 COMMD2 WWP2 KCNA7 KLHL35 FBXO10 BTBD17 UBR7 FBXO32 UBE2L6 RAD23A ZMIZ2 PHF19 ENPP1 BTBD1 RNFT1 PSMA4 UBE2O FBXO46 MAPK1 DTX3 BAZ1A PF4 RNF133 ASB16 RNF149 SOCS1 KLHL8 RNF128 RRAGB SMURF1 DNAJC6 CBLC BRCA1 KCTD10 ANAPC11 CTSL MCOLN1 MINDY2 ASB15 RNF167 PSMC6 LMTK3 PDIA3 RNASE1 PARP1 WDR11 VAMP7 RNF32 UBE2T GRID2 GJA1 STK11IP JADE3 FBXL3 BARD1 CBL SH3GLB1 TIAL1 ASB3 OTUD4 RMND5A SIAH1 KCTD18 PELI2 GNAI3 DPF2 FAM9B MARCHF3 ATP6V0D2 TFE3 CTSK GNA11 ALG13 RNF10 USP17L17 SLC48A1 SQSTM1 NDUFC2-KCTD14 AP1G2 RBBP6 CAPNS1 GNPTG GPR137B RANBP2 DCLK1 TRIM35 BCL6B ZNRF1 KMT2C NFXL1 ASB10 TRIM11 AP3M2 DOC2A USP30 HECTD4 DIRAS3 PCGF1 TRIM46 BLTP3A DCAF16 MLLT6 CHIT1 ABRAXAS1 TRIM64B NKX2-3 UBE2F RNF181 STAM2 BTD SLC35F6 NDUFA3 ZBTB34 ATP6AP1 UEVLD ANAPC10 MID1 VPS41 HLA-DMA KCTD20 RAB33B ARRB1 LONRF2 NACC2 UBE2B COA7 ATP11C ZBTB5 FBXO22 MINDY4B UBA1 GPR143 KBTBD12 CTSB PPT2 SZT2 MIB2 DCAF13 ZBTB38 EIF4G1 OTUD3 MINDY4 ABCB9 NSD2 HLA-DQB1 PHF12 AP1S2 GABARAPL2 AP3S1 ARMC8 TRIM58 USP45 KCNA10 CUL7 ASS1 SH3RF2 USP17L20 PPP1R11 TRIM77 PEX3 RNF122 PEX12 TRIM14 WSB2 HRC RNF6 PSMG3 VPS28 RCBTB1 COMMD6 GTF2H2 FBXO30 CLCN7 KCTD4 SPSB4 FBXW5 NAAA AP4E1 TRPC4AP FLOT2 FBXO40 TRIM67 PRPF8 TRIM6 IFNG HLA-DRB5 PJA1 HECW1 BAG1 KCMF1 FBXL19 SUMF1 MARCHF5 ZFYVE1 ZFYVE26 PIP4P2 PTGDS RNF148 RAB40B KCTD16 WWP1 BIRC6 HERC6 NEURL2 RNF168 PHF7 GALNS EIF2AK2 DNAJC5 KDM1B ANKRD27 PSMC3 ANKIB1 MAP2K7 HECTD2 SPPL2A SNAPIN ZFYVE19 UBFD1 PSMD13 CD63 USP25 KCNV1 UBR4 LIPA PHF21B TRIM36 MAPK8IP1 NOS1 TP63 KLHL2 RNF166 BIRC2 KCTD8 LGMN ZFAND3 TRIM48 RNF121 CD1B CD300C TRIM22 PCGF2 TNFSF10 RNF185 SHARPIN PIKFYVE PSEN1 USPL1 VMP1 SIK1 HYAL2 SGSH SLX4 TRAF2 KCNB1 USP44 RPTOR CTSS FBXL4 WDR45 PEDS1 GRN BTBD10 LMBRD1 ANKUB1 WDR24 LAMTOR5 SLC39A4 PSMD6 PHF14 KCTD15 LZTR1 RHOBTB3 FBXW9 FBXW11 CFLAR PSMC1 KCTD7 MARK1 KLHL17 PON2 NLRC4 FBXO39 USP6 ZNF592 RNF40 PSMC3IP ATG16L1 DNAJB9 PARP11 CALCOCO2 USP11 USP33 KBTBD4 TRAF5 ATP6V0B RAC3 ATG16L2 GABARAP UBR3 PRICKLE3 RFPL1 NEURL1 MYNN KLHL28 GBA1 GGH IVNS1ABP LPL USP53 SIAE AREL1 ASB6 SAR1A RNF182 KCNA6 COMMD5 TRIM32 ATP6V0A1 KIF2A KCNG3 PPT1 EEF2 PSMB10 ACP5 ZBTB41 PNPLA7 HLA-DPB1 ELOC CDKN2A TRIM49 FBXW2 VHL CTSH FBXL16 PSMG1 ELOB PAAF1 KLHL33 VCP DNAJB1 USP20 KBTBD13 HEXB PHRF1 TRIML1 ATIC TRIM16 TRIM40 USP26 CXCR4 PSMC2 GNPTAB KPTN LTF HERC3 MDM2 UBE2I CXCR2 ZBTB48 LRP1 NRG2 REV1 TRIM3 ATP6V1G1 DCAF5 FBXL18 FEM1A SENP2 SIAH2 BAHD1 MAP1LC3C KLHL36 PSMD10 NSMCE3 AP1S1 COMMD8 WDSUB1 FNIP1 CHFR UBR2 HLA-DQA2 UBE2M GPR137 KCND3 FAU CLTCL1 NPRL2 USP40 ZMIZ1 DCAF7 KBTBD11 RNF111 PRKCD KCND1 KBTBD8 RNF31 ZBTB43 COL6A1 EIF4EBP1 AGA ZFP91 BFAR NFE2L2 AP1B1 TRIM6-TRIM34 TNFRSF25 USP3 PSMB8 ECPAS RNF8 SH3RF3 CUBN HLA-DPA1 ZBTB37 UFD1 STK33 KCTD14 LAPTM4B TFEB VPS33A ARNT IL24 SPRTN VPS4B CHD5 KLHL14 ZBTB17 NFKB1 AKT3 BAP1 OCA2 PELI1 MTF2 KBTBD3 ZNF280B KLHL38 SLC30A2 PHF23 ATP6V0C ABRAXAS2 STXBP2 TCIRG1 GAN FBXO44 CLN3 KLHL13 KDM2A CASP4 PSAPL1 CAPN10 ENC1 UBXN11 ARSB RNF223 LAMP3 CUL1 PDZRN3 MANF PNCK DPF3 FAF2 USP17L11 DCUN1D5 PEX2 GPC3 ANAPC13 USP50 ATP6V1F RAB9A TP53INP2 KCTD19 IBTK FADD PSME3 USP2 KLHL31 RUBCNL TMEM9 USP10 TMEM127 CASP3 ERBB2 USP17L13 STAMBPL1 KIAA1586 ATG4D GPLD1 DNASE1 SLC36A1 RAD23B UBE2C TRIM65 CAT PIAS2 FBXL12 LAPTM5 STAMBP HEXA MSL2 SLC44A2 TBK1 CTSC CALCOCO1 UBE2N ELOA TSC2 KLHL6 NEU4 PSMB4 TNFAIP1 NEDD4 ERO1A RAMP2 CAMK1 SPNS1 ZBTB11 NACC1 ATRX TP53 TRIM39 ZFAND5 UNC93B1 RAB7A GPR155 THBS1 BIRC7 LAMTOR1 PRICKLE1 TESK2 AHNAK PLA2G15 MYO7A ZBTB7B NFX1 HLA-DQB2 TPP1 FBXO7 TRIM4 TMEM92 RB1 DEPDC5 MEX3C TOPORS ZBTB42 FYCO1 ADA2 TRIM62 ZBTB8A RAPSN FBXW4 HPSE HERPUD2 RILP PATZ1 SPOP FBXO8 NAPG NAF1 KCNC3 SH3RF1 UBE2E1 KBTBD7 MAPK9 FBXO48 FSD1L USP39 USP7 PSMD8 OTULIN CHD4 RNF187 KLHL24 CST3 MED8 CTSG VGLL2 PSME4 SAE1 CPQ CX3CL1 AP5Z1
Column: media-3.xlsx-RNF5-UBE2D3-KO-Symbol

Genes (48): UFL1 EIF5A USP14 KMT2D UBE2I RACK1 UBE2D3 ELOA PSMB6 MAPK1 TRIM28 FBXO11 NAPA MTOR THOC5 AMBRA1 MTF2 UBA5 BARD1 PSMC6 UBE2L3 ZBTB35 PSMG3 RTEL1 RNF5 KCTD5 NPRL2 TSC2 CANX WDR24 TSC1 PSMD7 VPS35 UFC1 PSMC1 ATP5F1B UBL5 USP39 SZT2 ATIC WDR48 OTUD5 SPRTN UBE2N GTF2H2 DEPDC5 TRAIP PSMA2
Column: media-3.xlsx-Sig_Control-X_GeneID

Genes (50): USP39 UBE2N BARD1 PSMA2 PSMC1 UBE2I DEPDC5 OTUD5 PSMD7 TRIM28 RTEL1 NPRL2 CANX RACK1 PSMB6 UFL1 UBE2L3 SZT2 WDR48 TSC1 UBE2D3 MAPK1 NAPA SPRTN UBA5 PSMC6 MTOR TSC2 UBE2NL USP14 FBXO11 VPS35 ATIC UFC1 AMBRA1 ELOA PSMG3 ATP5F1B EIF5A KMT2D WDR24 PSMB3 GTF2H2 THOC5 RNF5 TRAIP MTF2 UBL5 KCTD5 ZBTB35
Column: media-3.xlsx-Sig_Control-Symbol

Genes (66): HECTD1 RTEL1 TSC2 SZT2 GAPDH MTF2 RNF185 UBE2G2 EIF2S1 RBBP6 UBE2N TRIM28 GTF2H2 MLST8 UBE3D PSMC6 ELOB UBA5 ATP5F1B PSMD1 CANX HSP90AB1 KCTD5 UFC1 ATP6V1D PSMA3 FLCN ATIC AMBRA1 MTOR UBA6 UFL1 FBXL5 SIAH1 PSMD7 NEMF HGS LAMTOR2 RACK1 VPS35 NSD2 AMFR ATP6V0D1 THOC5 NPRL2 TSC1 USP19 RPTOR UBE2L3 ELOA UBE2D3 OTUD5 RNF5 DEPDC5 FAF2 VMP1 ZBTB7A UBE2K FBXW7 NPRL3 FBXO11 CCNF ELOC MAPK1 SARS2 PSMA5
Column: media-3.xlsx-Sig_RNF5-KO-X_GeneID; media-3.xlsx-Sig_RNF5-KO-Symbol

Genes (60): FBXL5 RNF185 NPRL3 MTOR ELOA RTEL1 MLST8 SARS2 SF3B3 PSMD4 ATIC UFL1 USP19 UFC1 VCP MYC WDR24 EIF5A UBE3D RACK1 VPS28 LAMTOR2 FBXO11 CCNF PSMA2 PCGF1 ATP5F1B ATP6V0C HIC2 ELOC WDR48 DEPDC5 TRIM28 PHF5A PSMC1 USP14 RNF5 RBBP6 HSP90AB1 CANX GAPDH UBE2L3 PSMA3 VPS35 TSC2 UBE2N RPTOR DPF2 UBA5 TRAIP ANAPC4 TSC1 PSMA7 AMBRA1 PSMA5 USP8 NPRL2 KCTD5 GTF2H2 NAPA
Column: media-3.xlsx-Sig_UBE2D3-KO-X_GeneID; media-3.xlsx-Sig_UBE2D3-KO-Symbol

Paper: PMC10515913 (part 5 of 6)
